Source: Rummagene, which extracts columns of genes from supplementary tables. Genes are given as human symbols even where the study used another organism, and not in the table's order.

Genes (16): SLC2A1, SLC2A3, SLC2A5, SLC2A14, SLC2A6, SLC2A12, SLC2A2, SLC5A11, SLC2A11, SLC5A1, SLC5A10, SLC5A4, SLC5A9, SLC2A7, SLC5A2, SLC2A4
Column: 13300_2013_Article_42.nxml--Transporter_protein
Caption: glucose [39, 40]. Details of the SGLT and GLUT families are given in Table **1**  Glucose transportersSodium glucose co-transporters (SGLT)SGLT1SGLT2SGLT3SGLT4SGLT5SGLT6Facilitated glucose transporters (GLUT)GLUT1GLUT2GLUT3GLUT4GLUT5GLUT6GLUT7GLUT8GLUT9GLUT10GLUT11GLUT12GLUT13 (HMIT)GLUT14

Paper: PMC3889318
